Paper: PMC9986972
Source: Rummagene, which extracts columns of genes from supplementary tables. Genes are given as human symbols even where the study used another organism, and not in the table's order.

Column: CCADD-18-493.nxml--Unnamed_0
Caption: **3**  List of volatile components of Rabdosia rubescens common with target genes in gastric cancerIL1BAGTR2FADS1ALDH7A1WNT2LGALS3AKR1C3ARID1ATNFMMP9ESR1-
Genes (12): ABCB1, ABCC1, CA1, CA2, HNF4A, MAPK1, PPARG, RARB, RORA, RXRA, RXRB, TERT

Column: CCADD-18-493.nxml--Unnamed_1
Caption: **3**  List of volatile components of Rabdosia rubescens common with target genes in gastric cancerIL1BAGTR2FADS1ALDH7A1WNT2LGALS3AKR1C3ARID1ATNFMMP9ESR1-
Genes (12): ALOX5, CKB, ESR2, FGF4, MAPK3, NOTCH1, PGR, PTGS2, PTPN11, PTPRF, RARRES1, TOP2A

Column: CCADD-18-493.nxml--Unnamed_2
Caption: **3**  List of volatile components of Rabdosia rubescens common with target genes in gastric cancerIL1BAGTR2FADS1ALDH7A1WNT2LGALS3AKR1C3ARID1ATNFMMP9ESR1-
Genes (12): AKT1, ALDH2, BAX, CYP2A6, EGFR, HMOX1, HRH4, MET, PRKCA, S100A8, SNAI1, SP1

Column: CCADD-18-493.nxml--Unnamed_3
Caption: **3**  List of volatile components of Rabdosia rubescens common with target genes in gastric cancerIL1BAGTR2FADS1ALDH7A1WNT2LGALS3AKR1C3ARID1ATNFMMP9ESR1-
Genes (12): ACE, FAS, FGFR2, FOS, GLI3, HTR1A, IL1RN, IL6, KISS1, KMT2A, SHH, WNT2B

Column: CCADD-18-493.nxml--Unnamed_4
Caption: **3**  List of volatile components of Rabdosia rubescens common with target genes in gastric cancerIL1BAGTR2FADS1ALDH7A1WNT2LGALS3AKR1C3ARID1ATNFMMP9ESR1-
Genes (12): APOA1, BCL2L1, CDK2, CXCL8, FASLG, GSK3B, HSPA8, IGF1, PREP, SMAD7, TYMS, WNT10B

Column: CCADD-18-493.nxml--Unnamed_5
Caption: **3**  List of volatile components of Rabdosia rubescens common with target genes in gastric cancerIL1BAGTR2FADS1ALDH7A1WNT2LGALS3AKR1C3ARID1ATNFMMP9ESR1-
Genes (12): AURKA, BCL2, CLN3, CTNNB1, ERBB2, FGF2, KDR, KIT, KLF4, MMP2, SUCLG1, TGFB2

Column: CCADD-18-493.nxml--Unnamed_6
Caption: **3**  List of volatile components of Rabdosia rubescens common with target genes in gastric cancerIL1BAGTR2FADS1ALDH7A1WNT2LGALS3AKR1C3ARID1ATNFMMP9ESR1-
Genes (11): AGTR2, AKR1C3, ALDH7A1, ARID1A, ESR1, FADS1, IL1B, LGALS3, MMP9, TNF, WNT2
